Paper: PMC9667886
Gene lists read by software from the paper's tables and supplementary files (Rummagene). Names were converted to human gene symbols, whatever the organism studied; row order is not kept.

Column: 9780293.f1.docx-0-HMs_and_TFs
Caption: Figure S1: the information of ORIs in human K562. (a) The length distribution of ORIs. (b) The distance distribution between two adjacent ORIs. (c) The benchmark dataset was separated training dataset to build model and independent dataset to validate model in a ratio of 7 : 3. Figure S2: (a) a model of one cell line obtained by 39-dimension features was used to identify the potential ORIs of the other two cell lines. (b, c) The analysis of the robustness and reliability of model based on 8 epigenomic marks and 2 chromatin interaction features. The AUC and AUPR values of K562, MCF7, and HCT116 based on 10-dimension features are recorded, respectively. (d) The heat map showing the prediction performance in cross-cell line validation based on 10-dimension epigenetic marks and chromatin interaction. Once a classification model of cell line was established on its own dataset in columns, it was validated on its own data as well as another cell line data in rows. Figure S3: a genome browser view of ORIs with H3K9me3 signal in whole genome for K562 and MCF-7 Figure S4. The length distribution of ORIs (left) and the distance distribution between two adjacent ORIs (right) in K562, MCF7, and HCT116 cell lines. Table S1: functional annotations on DNA replication-related HMs and TFs in the top 20 features. Table S2: the 83 epigenomic marks were downloaded from the ENCODE for K562 cell line. Table S3: time of growing tree model and computing permutation importance for different feature dimensions. Table S4: in the top 60 features, 8 epigenomic marks including 3 histone marks, 3 transcription factors, DNA methylation, and DNase I were downloaded from ENCODE for MCF7 and HCT116 cell lines  Click here for additional data file
Genes (5): ETS1 FOXL1 GATA3 SUZ12 YY1

Column: 9780293.f1.docx-1-Target
Genes (67): ARNT ATF1 ATF2 ATF7 BACH1 BHLHE40 BRCA1 CDC5L CTBP1 CTCF CUX1 E2F1 E2F6 E4F1 EGR1 ELF4 ELK1 EP300 ESRRA ETS1 FOXA1 FOXM1 GATA1 GATA2 GTF2F1 HDAC1 HDAC2 IKZF1 JUN KDM1A KLF16 MAFK MAX MCM2 MCM3 MCM5 MCM7 MNT MXI1 MYC NFIC NRF1 POLR2A RAD21 RCOR1 RFX5 RNF2 SIN3A SMAD5 SMC3 SP1 SPI1 STAT1 STAT2 STAT5A SUZ12 TAF1 TAL1 TARDBP TBP TCF12 TEAD4 USF1 YY1 ZBTB33 ZNF143 ZNF274
